Paper: PMC5978422
Gene lists read by software from the paper's tables and supplementary files (Rummagene). Names were converted to human gene symbols, whatever the organism studied; row order is not kept.

Column: v1.xml-Table_1-Unnamed_11
Genes (21): ABCA7, APOE, BIN1, BST1, CD2AP, CD33, CLU, CR1, EPHA1, FGF20, GAK, GPNMB, LRRK2, MAPT, MMP16, NMD3, PICALM, SNCA, STBD1, STX1B, SYT11
